Gene lists read by software from the paper's tables and supplementary files (Rummagene). Names were converted to human gene symbols, whatever the organism studied; row order is not kept.

Genes (6): BAG6, C6orf47, CLIC1, GPANK1, MSH5, PRB3
Column: Table_4.xlsx-Sheet1-Unnamed_8

Paper: PMC11270630
